Paper: PMC10245036
Gene lists read by software from the paper's tables and supplementary files (Rummagene). Names were converted to human gene symbols, whatever the organism studied; row order is not kept.

Column: EMMM-15-e17014.nxml--Gene_name
Caption: To explore the molecular effects of TMPRSS**2**  Identities of the 10 highest‐scored genes differentially expressed in TMPRSS2‐overexpressing H1299 cellsRPL17‐C18orf32IL18OLAHTMPRSS2HSPA6GCOM1RPL36A‐HNRNPH2GAGE12DCXCL8VEGFD
Genes (8): CXCL8, GAGE12D, GCOM1, HSPA6, IL18, OLAH, TMPRSS2, VEGFD
